Gene lists read by software from the paper's tables and supplementary files (Rummagene). Names were converted to human gene symbols, whatever the organism studied; row order is not kept.

Genes (466): ABCB1 ABCC2 ABL1 ABL2 ACTB ADH1B AIP AKT1 AKT2 AKT3 ALDH2 ALK ANKRD26 AP3B1 APC AR ARHGAP26 ARID1A ARID1B ARID2 ARID5B ASXL1 ASXL2 ASXL3 ATG5 ATM ATR ATRX AURKA AURKB AXIN1 AXL B2M BAP1 BARD1 BCL10 BCL11B BCL2 BCL2L1 BCL2L2 BCL6 BCL7A BCOR BCORL1 BCR BIRC3 BIRC5 BLM BMPR1A BRAF BRCA1 BRCA2 BRD4 BRIP1 BTG1 BTG2 BTK BTLA BUB1B CALR CARD11 CBFB CBL CBLB CCND1 CCND2 CCND3 CCNE1 CCR4 CCT6B CD22 CD274 CD28 CD58 CD70 CD74 CD79A CD79B CD83 CDA CDC73 CDH1 CDK10 CDK12 CDK4 CDK6 CDK8 CDKN1B CDKN1C CDKN2A CDKN2B CDKN2C CEBPA CEP57 CHD8 CHEK1 CHEK2 CIITA CKS1B CREBBP CSF1R CSF3R CTCF CTLA4 CTNNB1 CUX1 CXCR4 CYLD CYP19A1 CYP2A6 CYP2D6 DAXX DDR2 DDX3X DDX41 DHFR DHX15 DICER1 DNM2 DNMT3A DNMT3B DOT1L DPYD DTX1 DUSP2 DUSP22 EBF1 ECSIT ECT2L EED EGFR EGR1 EML4 EP300 EPCAM EPHA2 EPHA3 ERBB2 ERBB3 ERBB4 ERCC1 ERCC2 ERCC3 ERCC4 ERCC5 ERG ESR1 ETNK1 ETS1 ETV1 ETV4 ETV6 EWSR1 EZH2 FANCA FANCC FANCD2 FANCE FANCF FANCG FANCL FAS FAT1 FAT4 FBXO11 FBXW7 FGFR1 FGFR2 FGFR3 FGFR4 FH FIP1L1 FLCN FLT1 FLT3 FLT4 FOXO1 FOXO3 FYN GADD45B GATA1 GATA2 GATA3 GNA11 GNA13 GNAQ GNAS GRIN2A GSTM1 GSTP1 GSTT1 H1-4 HACE1 HBA1 HBA2 HBB HDAC1 HDAC2 HDAC4 HDAC7 HGF HNF1A HNF1B HRAS HSD3B1 ID3 IDH1 IDH2 IGF1R IKBKE IKZF1 IKZF2 IKZF3 IL7R INPP4B INPP5D IRF1 IRF4 IRF8 ITPKB JAK1 JAK2 JAK3 JARID2 JUN KDM2B KDM5A KDM5C KDM6A KDR KIF5B KIR2DL4 KIR3DL2 KIT KLF2 KLHL6 KLLN KLRC1 KLRC2 KLRK1 KMT2A KMT2B KMT2C KMT2D KRAS LAMP1 LEF1 LMO1 LMO2 LYN LYST MAF MAFB MALT1 MAP2K1 MAP2K2 MAP2K4 MAP3K1 MAP3K14 MAP4K3 MAPK1 MCL1 MDM2 MDM4 MED12 MEF2B MEN1 MET MFHAS1 MGA MGMT MITF MLH1 MLH3 MPL MRE11 MSH2 MSH3 MSH6 MTHFR MTOR MUTYH MYC MYCL MYCN MYD88 MYH11 NAT1 NBN NCSTN NF1 NF2 NFKB1 NFKB2 NFKBIA NFKBIE NKX2-1 NOTCH1 NOTCH2 NPM1 NQO1 NRAS NSD1 NSD2 NT5C2 NTRK1 NTRK3 NUP98 P2RY8 PAG1 PAK3 PALB2 PAX5 PBRM1 PC PDCD1 PDCD1LG2 PDE11A PDGFRA PDGFRB PDK1 PGR PHF6 PHOX2B PIK3CA PIK3CD PIK3R1 PIK3R2 PIM1 PLCG2 PML PMS1 PMS2 POLE POT1 POU2AF1 PPM1D PPP2R1A PRDM1 PRF1 PRKAR1A PRKCB PTCH1 PTEN PTPN1 PTPN11 PTPN13 PTPN2 PTPN6 PTPRD PTPRK PTPRO RAB27A RAC3 RAD21 RAD50 RAD51 RAF1 RARA RASGEF1A RB1 RECQL4 REL RELN RET RHOA RICTOR ROS1 RPTOR RRM1 RUNX1 RUNX1T1 RUNX3 SBDS SDC4 SDHA SDHB SDHC SDHD SERP2 SETBP1 SETD2 SF3B1 SGK1 SH2B3 SH2D1A SLC34A2 SLC7A8 SMAD2 SMAD4 SMAD7 SMARCA4 SMARCB1 SMC1A SMC3 SMO SOCS1 SOX2 SPEN SPOP SRC SRP72 SRSF2 SRY STAG2 STAT3 STAT5A STAT5B STAT6 STIL STK11 STMN1 STT3A STX11 STXBP2 SUFU SUZ12 SYK TAL1 TBL1XR1 TBX21 TCF3 TCL1A TEK TEKT4 TERT TET2 TGFBR2 TLE1 TLE4 TMPRSS2 TNFAIP3 TNFRSF11A TNFRSF14 TNFRSF17 TNFRSF19 TOP1 TOP2A TP53 TP63 TP73 TPMT TRAF2 TRAF3 TRAF5 TSC1 TSC2 TSHR TTF1 TUBB3 TYMS U2AF1 UGT1A1 UNC13D VEGFA VHL WT1 XIAP XPC XPO1 XRCC1 YAP1 ZAP70 ZBTB7A ZNF2 ZRSR2
Column: Supplementary_Data2.xlsx-475gene-Table_SI_Custom_panel_of_genes_analyzed

Genes (465): ABCC2 ABL1 ABL2 ACTB ADH1B AIP AKT1 AKT2 AKT3 ALDH2 ALK ANKRD26 AP3B1 APC AR ARHGAP26 ARID1A ARID1B ARID2 ARID5B ASXL1 ASXL2 ASXL3 ATG5 ATM ATR ATRX AURKA AURKB AXIN1 AXL B2M BAP1 BARD1 BCL10 BCL11B BCL2 BCL2L1 BCL2L2 BCL6 BCL7A BCOR BCORL1 BCR BIRC3 BIRC5 BLM BMPR1A BRAF BRCA1 BRCA2 BRD4 BRIP1 BTG1 BTG2 BTK BTLA BUB1B CALR CARD11 CBFB CBL CBLB CCND1 CCND2 CCND3 CCNE1 CCR4 CCT6B CD22 CD274 CD28 CD58 CD70 CD74 CD79A CD79B CD83 CDA CDC73 CDH1 CDK10 CDK12 CDK4 CDK6 CDK8 CDKN1B CDKN1C CDKN2A CDKN2B CDKN2C CEBPA CEP57 CHD8 CHEK1 CHEK2 CIITA CKS1B CREBBP CSF1R CSF3R CTCF CTLA4 CTNNB1 CUX1 CXCR4 CYLD CYP19A1 CYP2A6 CYP2D6 DAXX DDR2 DDX3X DDX41 DHFR DHX15 DICER1 DNM2 DNMT3A DNMT3B DOT1L DPYD DTX1 DUSP2 DUSP22 EBF1 ECSIT ECT2L EED EGFR EGR1 EML4 EP300 EPCAM EPHA2 EPHA3 ERBB2 ERBB3 ERBB4 ERCC1 ERCC2 ERCC3 ERCC4 ERCC5 ERG ESR1 ETNK1 ETS1 ETV1 ETV4 ETV6 EWSR1 EZH2 FANCA FANCC FANCD2 FANCE FANCF FANCG FANCL FAS FAT1 FAT4 FBXO11 FBXW7 FGFR1 FGFR2 FGFR3 FGFR4 FH FIP1L1 FLCN FLT1 FLT3 FLT4 FOXO1 FOXO3 FYN GADD45B GATA1 GATA2 GATA3 GNA11 GNA13 GNAQ GNAS GRIN2A GSTM1 GSTP1 GSTT1 H1-4 HACE1 HBA1 HBA2 HBB HDAC1 HDAC2 HDAC4 HDAC7 HGF HNF1A HNF1B HRAS HSD3B1 ID3 IDH1 IDH2 IGF1R IKBKE IKZF1 IKZF2 IKZF3 IL7R INPP4B INPP5D IRF1 IRF4 IRF8 ITPKB JAK1 JAK2 JAK3 JARID2 JUN KDM2B KDM5A KDM5C KDM6A KDR KIF5B KIR2DL4 KIR3DL2 KIT KLF2 KLHL6 KLLN KLRC1 KLRC2 KLRK1 KMT2A KMT2B KMT2C KMT2D KRAS LAMP1 LEF1 LMO1 LMO2 LYN LYST MAF MAFB MALT1 MAP2K1 MAP2K2 MAP2K4 MAP3K1 MAP3K14 MAP4K3 MAPK1 MCL1 MDM2 MDM4 MED12 MEF2B MEN1 MET MFHAS1 MGA MGMT MITF MLH1 MLH3 MPL MRE11 MSH2 MSH3 MSH6 MTHFR MTOR MUTYH MYC MYCL MYCN MYD88 MYH11 NAT1 NBN NCSTN NF1 NF2 NFKB1 NFKB2 NFKBIA NFKBIE NKX2-1 NOTCH1 NOTCH2 NPM1 NQO1 NRAS NSD1 NSD2 NT5C2 NTRK1 NTRK3 NUP98 P2RY8 PAG1 PAK3 PALB2 PAX5 PBRM1 PC PDCD1 PDCD1LG2 PDE11A PDGFRA PDGFRB PDK1 PGR PHF6 PHOX2B PIK3CA PIK3CD PIK3R1 PIK3R2 PIM1 PLCG2 PML PMS1 PMS2 POLE POT1 POU2AF1 PPM1D PPP2R1A PRDM1 PRF1 PRKAR1A PRKCB PTCH1 PTEN PTPN1 PTPN11 PTPN13 PTPN2 PTPN6 PTPRD PTPRK PTPRO RAB27A RAC3 RAD21 RAD50 RAD51 RAF1 RARA RASGEF1A RB1 RECQL4 REL RELN RET RHOA RICTOR ROS1 RPTOR RRM1 RUNX1 RUNX1T1 RUNX3 SBDS SDC4 SDHA SDHB SDHC SDHD SERP2 SETBP1 SETD2 SF3B1 SGK1 SH2B3 SH2D1A SLC34A2 SLC7A8 SMAD2 SMAD4 SMAD7 SMARCA4 SMARCB1 SMC1A SMC3 SMO SOCS1 SOX2 SPEN SPOP SRC SRP72 SRSF2 SRY STAG2 STAT3 STAT5A STAT5B STAT6 STIL STK11 STMN1 STT3A STX11 STXBP2 SUFU SUZ12 SYK TAL1 TBL1XR1 TBX21 TCF3 TCL1A TEK TEKT4 TERT TET2 TGFBR2 TLE1 TLE4 TMPRSS2 TNFAIP3 TNFRSF11A TNFRSF14 TNFRSF17 TNFRSF19 TOP1 TOP2A TP53 TP63 TP73 TPMT TRAF2 TRAF3 TRAF5 TSC1 TSC2 TSHR TTF1 TUBB3 TYMS U2AF1 UGT1A1 UNC13D VEGFA VHL WT1 XIAP XPC XPO1 XRCC1 YAP1 ZAP70 ZBTB7A ZNF2 ZRSR2
Column: Supplementary_Data2.xlsx-Sheet1-ABCB1

Genes (8): KMT2D MYC MYD88 NFKBIE RHOA STAT3 STAT6 TET2
Column: Supplementary_Data2.xlsx-Sheet1-常见_重要基因变异

Genes (11): ATM B2M CD79B CREBBP CXCR4 DNMT3A ID3 IDH2 PIM1 STAT5B TNFAIP3
Column: Supplementary_Data2.xlsx-Sheet1-Unnamed_4

Genes (10): ACTB ARID1A KDM6A MYD88 SETD2 STAT6 TCF3 TET2 TNFRSF14 TP53
Column: Supplementary_Data2.xlsx-Sheet1-Unnamed_5

Genes (13): ATM CCND3 CD79B DNMT3A JAK3 KMT2D PIM1 PTPN1 SF3B1 SOCS1 STAT3 TNFAIP3 TP53
Column: Supplementary_Data2.xlsx-Sheet1-Unnamed_6

Genes (10): B2M BTK CARD11 CREBBP GNA13 JAK1 KMT2D NOTCH1 SPEN TP53
Column: Supplementary_Data2.xlsx-Sheet1-Unnamed_7

Genes (10): B2M CARD11 CD28 CD79B CDKN2A ITPKB KMT2D STAT5B TNFRSF14 XPO1
Column: Supplementary_Data2.xlsx-Sheet1-Unnamed_8

Genes (10): BCOR CARD11 CIITA DDX3X FAT1 FYN ITPKB KMT2D MYD88 TP53
Column: Supplementary_Data2.xlsx-Sheet1-Unnamed_9

Genes (13): BANK1 BCL10 BRAF BTG2 CREBBP DDX3X GNA13 IRF4 MAP3K14 PLCG2 PTEN PTPN1 TNFAIP3
Column: Supplementary_Data2.xlsx-Sheet1-Unnamed_10

Genes (9): ARID1A BIRC3 CIITA CISH CREBBP DUSP2 EP300 PIK3R1 SOCS1
Column: Supplementary_Data2.xlsx-Sheet1-Unnamed_11

Genes (10): ARID1A BTG1 BTK CD274 CD58 EP300 ETV6 KMT2C KMT2D RAD21
Column: Supplementary_Data2.xlsx-Sheet1-Unnamed_12

Genes (8): ARID1A BTK CD274 EZH2 GPR34 H1-4 NOTCH1 SMARCA4
Column: Supplementary_Data2.xlsx-Sheet1-Unnamed_13

Genes (10): BIRC3 CCR6 CD70 EP300 FOXO1 GNA13 MALT1 NOTCH1 PDCD1LG2 TET2
Column: Supplementary_Data2.xlsx-Sheet1-Unnamed_14

Genes (8): CD79B FAS H1-4 IKZF2 KRAS MAP3K14 ROCK1 STAT6
Column: Supplementary_Data2.xlsx-Sheet1-Unnamed_15

Genes (5): CARD11 CREBBP EZH2 NSD2 PIK3CD
Column: Supplementary_Data2.xlsx-Sheet1-Unnamed_16

Genes (5): CDKN2A EZH2 PLCG2 SLAMF1 TNFAIP3
Column: Supplementary_Data2.xlsx-Sheet1-Unnamed_17

Genes (5): CDKN2B KMT2D MEF2B SMARCA4 XPO1
Column: Supplementary_Data2.xlsx-Sheet1-Unnamed_18

Genes (5): FOXP1 IRF4 RB1 TNFAIP3 TNFRSF14
Column: Supplementary_Data2.xlsx-Sheet1-Unnamed_20

Genes (19): ATM B2M BTG1 CARD11 CD70 CD79B CREBBP DTX1 EZH2 H1-4 KMT2D MEF2B MYD88 PIM1 SGK1 TET2 TNFAIP3 TNFRSF14 TP53
Column: Supplementary_Data2.xlsx-Sheet1-DLBCL

Genes (20): ACTB B2M CD274 CD58 CIITA EZH2 GNA13 H1-4 IRF2BP2 IRF4 IRF8 ITPKB PDCD1LG2 PTPN1 SOCS1 STAT6 TNFAIP3 TP53 XPO1 ZNF217
Column: Supplementary_Data2.xlsx-Sheet1-PMBCL

Genes (9): B2M BTG2 CARD11 CD79B DUSP2 ETV6 KMT2D MYD88 PIM1
Column: Supplementary_Data2.xlsx-Sheet1-PCNSL

Genes (13): ATM BCL10 BIRC3 BTK KMT2D MALT1 MAP3K14 NSD2 PLCG2 RB1 SMARCA4 TP53 TRAF2
Column: Supplementary_Data2.xlsx-Sheet1-MCL

Genes (13): ARID1A CCND3 CDKN2A DDX3X GNA13 ID3 MYC PIK3R1 PTEN ROCK1 SMARCA4 TCF3 TP53
Column: Supplementary_Data2.xlsx-Sheet1-BL

Genes (19): CARD11 CCR6 CD274 CD79B CREBBP FAS FOXP1 GPR34 KMT2D MAP3K14 MYD88 PIK3CD SLAMF1 TBL1XR1 TET2 TNFAIP3 TNFRSF14 TP53 TRAF3
Column: Supplementary_Data2.xlsx-Sheet1-MZL

Genes (17): ARID1A CARD11 CDKN2A CDKN2B CIITA CREBBP EP300 EZH2 FOXO1 IRF4 KMT2D MEF2B SPEN STAT6 TNFAIP3 TNFRSF14 TP53
Column: Supplementary_Data2.xlsx-Sheet1-FL

Genes (14): ATM BIRC3 BRAF BTK CARD11 DUSP2 KMT2D MAP3K14 MYD88 NOTCH1 NSD2 PLCG2 SF3B1 TP53
Column: Supplementary_Data2.xlsx-Sheet1-CLL_SLL

Genes (8): ARID1A BTK CARD11 CD79B CXCR4 MYD88 PLCG2 TP53
Column: Supplementary_Data2.xlsx-Sheet1-LPL_WM

Genes (12): ARID1A CDKN2A CREBBP DNMT3A EP300 FAT1 IKZF2 KDM6A KMT2C KMT2D TET2 TP53
Column: Supplementary_Data2.xlsx-Sheet1-PTCL-NOS

Genes (7): CARD11 CD28 DNMT3A FYN IDH2 RHOA TET2
Column: Supplementary_Data2.xlsx-Sheet1-AITL

Genes (10): BANK1 JAK1 KMT2D KRAS NOTCH1 SOCS1 STAT3 STAT5B TET2 TP53
Column: Supplementary_Data2.xlsx-Sheet1-ALCL

Genes (12): ARID1A BCOR DDX3X EP300 JAK3 KMT2D NOTCH1 RAD21 SETD2 STAT3 STAT5B TP53
Column: Supplementary_Data2.xlsx-Sheet1-NKTCL

Genes (9): B2M GNA13 ITPKB NFKBIE PTPN1 SOCS1 STAT6 TNFAIP3 XPO1
Column: Supplementary_Data2.xlsx-Sheet1-HL

Paper: PMC12062786
